Paper: PMC11762539 (part 4 of 7)
Gene lists read by software from the paper's tables and supplementary files (Rummagene). Names were converted to human gene symbols, whatever the organism studied; row order is not kept.

Column: 12920_2025_2087_MOESM5_ESM.xlsx-KS_Leydig_cells_DEGs-Unnamed_0
Genes (1508): AAMP, AASDHPPT, ABCA8, ABCA9, ABCG1, ABHD1, ABHD14A, ABHD14B, ABHD2, ABI3BP, ABLIM1, ACAP1, ACE, ACIN1, ACLY, ACOT13, ACRBP, ACRV1, ACSBG2, ACSL1, ACTA2, ACTB, ACTL7A, ACTL7B, ACTL9, ACTR2, ACTRT2, ACTRT3, ADAD1, ADAM10, ADAM12, ADAMTS5, ADAMTSL3, ADAMTSL4, ADD1, ADD3, ADIRF, ADO, ADSS1, AFDN, AFF4, AFG1L, AGBL5, AGFG1, AGT, AHCTF1, AHCYL1, AHDC1, AHNAK, AIDA, AIF1L, AK1, AKAP1, AKAP12, AKAP13, AKAP14, AKAP19, AKAP3, AKAP4, AKIRIN1, AKR1B1, AKR1C1, AKR1C2, AKR1C3, ALDH1A3, ALDH2, ALDOA, ALDOC, ALKAL2, ALKBH7, AMOTL2, ANAPC16, ANG, ANKDD1A, ANKLE2, ANKRD11, ANKRD13A, ANKRD7, ANTXR1, ANXA1, ANXA7, AP2B1, APBB2, APH1B, APOD, APOE, APP, AQP3, AQP5, ARF5, ARFGEF1, ARHGAP10, ARHGAP21, ARHGAP28, ARHGAP35, ARHGAP5, ARIH1, ARL4A, ARL5B, ARL6IP4, ARMC12, ARPC2, ARPC5L, ARPP19, ARRDC3, ARX, ASAP1, ASB17, ASPA, ASRGL1, ATAD1, ATF3, ATF7IP, ATMIN, ATN1, ATP1B1, ATP5F1A, ATP5F1D, ATP5F1E, ATP5MC2, ATP5ME, ATP5MG, ATP5MJ, ATP5MK, ATP6V1A, ATRAID, ATXN2L, AURKAIP1, B2M, BACE1, BAG1, BAG5, BAG6, BANF2, BAZ1A, BAZ1B, BAZ2B, BCL2L14, BEX2, BEX3, BNC2, BOD1L1, BOD1L2, BPIFA3, BPNT2, BPTF, BRD2, BRDT, BRI3, BST2, BTBD6, BTF3, BZW1, C10orf120, C10orf53, C10orf62, C11orf65, C11orf71, C12orf57, C16orf82, C16orf89, C18orf32, C1QTNF4, C1S, C1orf185, C1orf54, C20orf141, C20orf144, C22orf23, C5orf52, C6, C6orf89, C7, C8orf88, CABS1, CABYR, CALCOCO2, CALM1, CALM2, CALM3, CALU, CAMSAP2, CANX, CAPNS1, CAPRIN1, CAPZA3, CAPZB, CARHSP1, CAST, CATSPERT, CATSPERZ, CAV1, CAVIN1, CBY2, CCDC110, CCDC126, CCDC136, CCDC169, CCDC186, CCDC34, CCDC50, CCDC54, CCDC62, CCDC7, CCDC70, CCDC74A, CCDC80, CCDC88A, CCDC90B, CCDC91, CCIN, CCN1, CCN5, CCNL2, CCNY, CCSER2, CCT2, CCT5, CCT6B, CD248, CD34, CD4, CD44, CD55, CD74, CD81, CD99, CDC34, CDC42BPA, CDH1, CDKN1A, CDKN3, CDV3, CEBPB, CELF2, CENPU, CEP112, CEP126, CEP170, CEP350, CEP41, CEP85L, CERT1, CETN1, CETN2, CFAP210, CFAP276, CFAP36, CFAP53, CFAP90, CFAP91, CFAP97D1, CHCT1, CHD4, CHKA, CHLSN, CHSY1, CIBAR1, CILP, CIMIP1, CIMIP4, CIMIP6, CIRBP, CITED2, CIZ1, CKS2, CLEC3B, CLGN, CLIC3, CLINT1, CLIP1, CLMN, CLPB, CLTC, CLXN, CMIP, CMTM2, CNBP, CNOT1, CNTN1, CNTRL, COA8, COIL, COL15A1, COL1A1, COL1A2, COL3A1, COL5A1, COL5A2, COL6A1, COL6A3, COLEC11, COLEC12, COLGALT1, COMMD6, COPRS, COPS9, COX14, COX5B, COX6A1, COX6B1, COX6C, COX7A1, COX7B, COX7B2, COX7C, COX8A, COX8C, COXFA4, COXFA4L3, CPQ, CRAT, CREB3L1, CREBBP, CREM, CRIP2, CRISP2, CRISPLD2, CSDE1, CSNK1E, CSNK1G2, CSNK2A2, CSRP1, CTDSP2, CTDSPL, CTNNB1, CTSF, CTSH, CTSK, CUL3, CUL9, CUTA, CXCL16, CXXC5, CYB5A, CYB5R2, CYCS, CYLC2, CYP1B1, CYP26B1, DAAM1, DAB2, DBF4, DCAF10, DCAF6, DCAF7, DCLK1, DCTN1, DCUN1D1, DDHD1, DDIT4, DDOST, DDR2, DDX17, DDX18, DDX20, DDX25, DDX39A, DDX3Y, DDX4, DESI1, DESI2, DHCR7, DKKL1, DLC1, DLK1, DNAJA1, DNAJA4, DNAJB8, DNAJC18, DNAJC19, DNAJC21, DNAJC5B, DNAL1, DNALI1, DNM2, DPCD, DPEP1, DPM3, DPT, DPYSL3, DSE, DST, DSTN, DUSP1, DUSP15, DUSP5, DXO, DYNC1H1, DYNC1LI2, DYNC2I1, DYNLL2, DYNLRB2, DZIP1, EBF1, ECE1, ECM1, ECM2, ECRG4, EDF1, EEF1A1, EEF1B2, EEF1D, EEF1G, EEIG2, EFCAB11, EFHD2, EGFR, EGR3, EHBP1, EHD1, EIF1, EIF3A, EIF3E, EIF3F, EIF3H, EIF3I, EIF3K, EIF3L, EIF4A1, EIF4A2, EIF4A3, EIF4G1, EIF4G2, EIF4G3, EIF5, EIF5A2, EIF5AL1, EMC4, EMILIN2, EMP1, EMP3, ENAH, ENC1, ENTPD2, EPB41L2, EPHX1, EPS8, ERG28, ERGIC1, ERICH2, ERICH3, ESS2, ETNK2, EXOC5, EZR, F10, FADS1, FADS2, FAM120A, FAM120B, FAM162A, FAM187B, FAM209A, FAM209B, FAM220A, FAM229A, FAM229B, FAM53C, FAM81B, FAM8A1, FANCD2OS, FANK1, FAU, FBLN1, FBLN2, FBN1, FBRS, FBXO2, FBXO24, FBXO25, FBXW5, FCGRT, FDFT1, FDPS, FEM1B, FGF7, FGFR1, FGL2, FHL2, FHL5, FLRT2, FN1, FNDC11, FNDC3B, FNDC8, FOSB, FOXC1, FOXO3, FSCN3, FSIP2, FSTL1, FSTL3, FTH1, FTL, FTMT, FUZ, FXR1, FXYD1, FXYD6, FZD2, G0S2, G2E3, GABARAP, GADD45B, GANAB, GAPDH, GAPDHS, GARIN1B, GARIN3, GARIN4, GARIN5A, GAS6, GGA1, GGN, GGNBP2, GID4, GIGYF2, GIT1, GK2, GKAP1, GLI1, GLRX2, GLUL, GMPS, GNA11, GNAI2, GNAO1, GNAQ, GNAS, GNB1, GNG11, GNG12, GNG2, GOLGA4, GOLGA8A, GOLGB1, GOLM1, GPI, GPM6A, GPX1, GPX3, GPX4, GREM1, GRK4, GSG1, GSN, GSTM3, GSTM4, GTF2A2, GTSF1, GTSF1L, GUCY1A2, H1-7, H2AC1, H2AJ, H2AZ2, H4C3, HCFC2, HDGFL1, HDLBP, HEBP1, HEMGN, HES1, HHIP, HIP1, HK1, HLA-A, HLA-B, HLA-C, HLA-DPB1, HLA-DRA, HLA-E, HMGB2, HMGB4, HMGN1, HMGN2, HNRNPA0, HNRNPA1, HNRNPAB, HNRNPDL, HNRNPU, HNRNPUL1, HOOK1, HOOK3, HPGD, HSD11B2, HSD17B10, HSP90AA1, HSPA4L, HSPE1, HSPH1, HYCC1, HYI, ICA1, ICAM1, ID2, ID3, IDI1, IER2, IER3, IER5, IER5L, IFI27, IFI27L2, IFIT3, IFITM1, IFITM3, IFT172, IFT57, IGF1, IGFBP3, IGFBP4, IGFBP5, IGFBP6, IGFBP7, IGFN1, IL32, IL6, IL6ST, IMPDH2, INHBA, INMT, INSIG1, INSL3, IPO5, IQCE, IQCF1, IQCF2, IQCF3, IQCF5, IQGAP1, IQGAP2, IRF1, IRF2BP2, IRGC, ISCA1, ISG20L2, ISLR, ITGA9, ITGB1, ITGB8, ITM2B, IZUMO2, IZUMO4, JAM3, JDP2, JPT1, JUNB, JUND, KANK2, KAT6B, KCMF1, KCTD12, KDM2A, KDM5A, KDM5B, KHDRBS3, KHSRP, KIDINS220, KIF2A, KIF2B, KIF2C, KIF5B, KIF9, KIFAP3, KLF2, KLF4, KLF6, KLF9, KMT2C, KNSTRN, KPNA2, KPNA3, KPNB1, KRABD1, KRT13, KRTCAP2, KTN1, LAG3, LAMA2, LAMA4, LAMB1, LAMC1, LAMTOR1, LAMTOR5, LARP1, LARP1B, LASP1, LAYN, LCA5L, LDHB, LDHC, LELP1, LEMD1, LENG8, LEPR, LGALS1, LHFPL6, LIAT1, LIMA1, LKAAEAR1, LMOD1, LPGAT1, LPP, LRRC27, LRRCC1, LRRFIP2, LRRIQ1, LRTM3, LRTOMT, LRWD1, LSM14B, LSM5, LTBP1, LUM, LY6E, LYAR, LYLDT1, LYPD4, LYPLA1, LYZL1, LYZL2, LYZL6, MACROH2A1, MAEL, MAF, MAN1A1, MAN1A2, MAP2K2, MAP4, MAP4K4, MARCKSL1, MATR3, MBNL1, MCL1, MCRIP1, MDK, MEA1, MED13, MED13L, MED24, MEST, METAP1, METRNL, MEX3C, MEX3D, MFAP3L, MFAP4, MFAP5, MFF, MFGE8, MGLL, MGST1, MICOS10, MIF, MINK1, MISFA, MKRN2, MLF1, MMP2, MNS1, MOK, MORN2, MORN3, MORN5, MOSPD3, MPC2, MRC2, MRGBP, MRPL20, MRPL33, MRPL51, MRPS15, MRPS25, MRPS26, MS4A14, MS4A5, MS4A6E, MSL1, MSMO1, MT-ATP6, MT-ATP8, MT-CO1, MT-CYB, MT-ND2, MT-ND5, MT-ND6, MT1A, MT1E, MT1M, MT1X, MT2A, MTCH2, MTPN, MXD4, MXRA7, MYADM, MYC, MYH11, MYL4, MYLK, MYO9A, MYOC, MZT2A, NACA, NACA2, NAMPT, NAP1L1, NAPA, NAXE, NBPF1, NBR1, NCKAP5L, NCOR2, NDRG1, NDRG2, NDRG3, NDUFA1, NDUFA11, NDUFA13, NDUFA3, NDUFB1, NDUFB4, NDUFB9, NDUFC1, NDUFS4, NDUFS5, NEDD8, NEGR1, NENF, NEURL1B, NFE2L1, NFIB, NFIX, NFKBIB, NGF, NGFR, NGLY1, NGRN, NINJ1, NIPBL, NISCH, NME4, NME5, NOP53, NOVA1, NPC2, NPM1, NR2F2, NR4A1, NRDC, NRIP1, NRIP3, NRK, NRP1, NT5DC2, NTMT1, NUCLEOLIN, NUFIP2, NUMA1, NUMBL, NUP214, NUP98, NUPR1, NUPR2, OAZ1, OAZ3, OBSL1, ODC1, ODF1, ODF2, OGA, OGN, OLFML3, OPTN, OSBPL10, OSBPL1A, OSCP1, OSGIN2, OSR1, OSR2, OST4, OTUB2, PABPC1, PABPC3, PAFAH1B1, PALLD, PAPOLA, PAQR7, PARD3B, PAWR, PBK, PCDH18, PCM1, PCOLCE, PCP2, PCYOX1, PCYT2, PDCL2, PDHA2, PDK4, PDXK, PDZD8, PEA15, PEAR1, PEG3, PET100, PFDN5, PFKP, PFN1, PFN3, PGAM1, PGAM2, PGBDF, PGK2, PGP, PGRMC1, PGRMC2, PHACTR2, PHF7, PHGDH, PHKG2, PI16, PIAS2, PICALM, PID1, PIERCE1, PIH1D2, PIK3R1, PIM1, PIN4, PINK1, PKDCC, PKP2, PLAAT1, PLAAT5, PLAC9, PLAGL1, PLCZ1, PLD3, PLEKHG2, PLEKHO1, PLOD1, PLTP, PMS1, PNISR, POLR2A, POLR2K, POLR2L, PPDPF, PPFIA1, PPIB, PPM1G, PPP1R12A, PPP1R14A, PPP1R15B, PPP1R1B, PPP1R36, PPP1R7, PPP2R5E, PPP3R2, PQBP1, PRAF2, PRDX1, PRDX2, PRDX4, PRH1, PRKACA, PRKAR2A, PRKDC, PRM1, PRM2, PRM3, PROCA1, PROK1, PRPH, PRPS2, PRR30, PRRX1, PRSS37, PRSS54, PRSS58, PSD3, PSMA2, PSME1, PSME4, PSMF1, PSMG1, PTCH1, PTCH2, PTGDS, PTMA, PTP4A1, PTP4A2, PTPN11, PTPN13, PTPRS, PTTG1, PXDN, PYURF, QKI, QSOX1, RAB11FIP5, RAB21, RAB34, RAB3IL1, RAB8B, RABIF, RAC1, RACK1, RAD21, RAD23B, RAI14, RALGPS2, RAMP2, RANBP9, RANGAP1, RARRES2, RASSF2, RASSF8, RB1CC1, RBBP6, RBBP7, RBIS, RBL2, RBM5, RBMX, RBP1, RCN3, RERE, RETREG1, RETREG2, REXO2, RFTN1, RFX2, RGS16, RGS2, RHOA, RHOB, RHOBTB3, RHOC, RHOQ, RIMKLB, RIOK3, RNASE4, RND2, RNF114, RNF138, RNF139, RNF141, RNF151, RNF19A, RNF19B, RNF32, RNF38, ROCK1, ROCK2, ROMO1, ROPN1, ROPN1B, ROPN1L, RPGRIP1, RPL10, RPL10A, RPL10L, RPL11, RPL12, RPL13, RPL13A, RPL14, RPL15, RPL17, RPL18, RPL18A, RPL19, RPL21, RPL22, RPL22L1, RPL23A, RPL24, RPL26, RPL27, RPL27A, RPL28, RPL29, RPL3, RPL30, RPL31, RPL32, RPL34, RPL35, RPL35A, RPL36, RPL36A, RPL36AL, RPL37, RPL37A, RPL38, RPL39, RPL39L, RPL4, RPL41, RPL5, RPL6, RPL7, RPL7A, RPL8, RPL9, RPLP0, RPLP1, RPLP2, RPS10, RPS11, RPS12, RPS13, RPS14, RPS15, RPS15A, RPS16, RPS17, RPS18, RPS19, RPS20, RPS21, RPS23, RPS24, RPS25, RPS26, RPS27, RPS27A, RPS28, RPS29, RPS3, RPS3A, RPS4X, RPS4Y1, RPS5, RPS6, RPS7, RPS8, RPS9, RPSA, RSL24D1, RSPO3, RTN3, RXRA, RYK, S100A10, S100A11, S100A4, SAMD4A, SAMD4B, SAT1, SAT2, SAV1, SCAND1, SCARA5, SCCPDH, SCP2D1, SDCBP, SDHC, SDHD, SEC14L1, SEC31A, SEC61B, SEC61G, SEC62, SELENOH, SELENOK, SELENOM, SELENOP, SEMA3D, SENP6, SERPINA5, SERPINF1, SERPING1, SESN3, SETD2, SETX, SF1, SFPQ, SFRP1, SFRP4, SGCE, SH3BP5, SH3GL3, SH3GLB1, SH3PXD2A, SH3RF2, SHCBP1L, SHISA4, SIN3B, SKP1, SLAIN2, SLC12A2, SLC25A3, SLC25A37, SLC25A6, SLC2A3, SLC39A13, SLC40A1, SLC44A2, SLC51A, SLC66A2, SLIRP, SLK, SMARCA4, SMARCC1, SMC6, SMCP, SMDT1, SMG1, SMIM14, SMIM26, SMIM47, SMKR1, SMPD3, SNAP29, SNAPC3, SNCG, SNED1, SNRPD2, SNRPE, SNRPF, SNRPG, SNRPN, SOCS7, SOD1, SON, SORL1, SOX30, SP1, SPA17, SPACA1, SPACA3, SPACA4, SPACA7, SPACA9, SPACDR, SPAG17, SPAG6, SPAG9, SPANXB1, SPATA12, SPATA17, SPATA18, SPATA19, SPATA20, SPATA22, SPATA24, SPATA3, SPATA33, SPATA4, SPATA46, SPATA6, SPATA7, SPATA9, SPATS1, SPEM1, SPEM2, SPESP1, SPINK2, SPMIP3, SPMIP4, SPMIP5, SPMIP6, SPMIP9, SPON2, SPTAN1, SPTBN1, SQSTM1, SRP14, SRP9, SRPK1, SRPK2, SRPX, SRRM2, SRRT, SRSF5, SSR2, SSX2IP, ST13, ST3GAL4, ST6GALNAC2, STAR, STAT3, STAT5B, STAT6, STEAP4, STK11, STMN1, STT3B, STX2, SUCO, SUGP2, SUMO2, SUN1, SUN3, SUPT5H, SURF2, SWI5, SYCE3, SYF2, SYNCRIP, SYNE2, SYTL4, TACC1, TAF10, TAGLN2, TAOK1, TBC1D21, TBC1D2B, TBCA, TBL2, TBPL1, TCEAL1, TCEAL4, TCEAL8, TCEAL9, TCF21, TCF7L1, TCF7L2, TCP10L, TCP11, TEKT1, TEKT2, TEKT5, TEKTIP1, TENT5C, TEX26, TEX30, TEX35, TEX38, TEX44, TEX46, TFAM, TFDP2, TGOLN2, THAP7, THBD, THBS3, THSD4, THY1, TIMD4, TIMP1, TIMP2, TIPARP, TKT, TLE4, TLN1, TM4SF1, TMA7, TMCO2, TMCO5A, TMED2, TMEM100, TMEM14C, TMEM176A, TMEM176B, TMEM179B, TMEM191C, TMEM210, TMEM247, TMEM256, TMEM258, TMEM259, TMEM270, TMEM31, TMEM38B, TMEM59, TMF1, TMOD3, TMSB10, TMSB4X, TMT1A, TMX4, TNFAIP3, TNNT3, TNP1, TNS1, TOMM7, TPD52L1, TPD52L3, TPGS2, TPM3, TPP2, TPPP2, TPR, TPT1, TRAM2, TRAPPC12, TRIB2, TRIM28, TRIM36, TRIM37, TRIP12, TRMT112, TRMT5, TSACC, TSC22D2, TSGA10, TSKS, TSPAN16, TSPAN5, TSSK1B, TSSK2, TSSK6, TTC29, TTC3, TTC39A, TUBA1A, TUBA3C, TUBA3D, TUBA3E, TUBB2A, TUBB4B, TUBB6, TUBG1, TUG1, TUT4, TXNDC2, TXNIP, TXNL4A, UACA, UBE2H, UBE2J1, UBE2N, UBE2R2, UBE2S, UBL3, UBL4B, UBL5, UBN1, UBQLN3, UBR5, UBTD2, UBXN4, UCHL1, UGCG, UQCC5, UQCR11, UQCRB, UQCRH, UQCRQ, URI1, USP2, USP22, USP25, USP44, USP7, UTRN, UXT, VAMP5, VCAN, VCF1, VEGFB, VGLL3, VRK3, VWA3B, WAC, WASF2, WASHC3, WDR26, WDR53, WDR82, WDR83OS, WIPI2, WNK1, WNT2B, WWTR1, XAF1, XBP1, YBX1, YBX2, YBX3, YPEL1, YWHAG, YWHAZ, YY1, ZBBX, ZBTB20, ZBTB38, ZBTB4, ZBTB44, ZC2HC1C, ZC3H11D, ZC3H14, ZC3HAV1, ZCCHC24, ZDHHC3, ZFAND3, ZFAND4, ZFP36, ZFP91, ZMIZ1, ZMYM2, ZMYND10, ZMYND11, ZNF106, ZNF302, ZNF638, ZNF677, ZNF91, ZNFX1, ZNRF4, ZPBP, ZPBP2

Column: 12920_2025_2087_MOESM5_ESM.xlsx-KS_PTM_DEGs-Unnamed_0
Genes (1503): AASDHPPT, ABCA8, ABCG1, ABHD1, ABHD14A, ABHD2, ABLIM1, ACAP1, ACE, ACOT13, ACP1, ACR, ACRBP, ACRV1, ACSBG2, ACSL1, ACTA2, ACTB, ACTL7A, ACTL7B, ACTL9, ACTN1, ACTR3, ACTRT2, ACTRT3, ADAD1, ADAM10, ADAM29, ADAM32, ADAMTS1, ADCY5, ADIG, ADIRF, ADO, ADSS1, ADSS2, AEBP1, AFG1L, AGBL5, AHNAK, AKAP1, AKAP12, AKAP14, AKAP19, AKAP3, AKAP4, AKIRIN1, AKR1B1, AKR1C1, AKR1C2, AKR1C3, ALDH1A2, ALDH1A3, ALDH2, ALDOC, ALKAL2, ALKBH7, ALMS1, AMN1, AMZ2, ANG, ANGPTL1, ANKEF1, ANKRD11, ANKRD13A, ANKRD7, ANTKMT, ANTXR1, ANXA2, AOC3, AP2B1, APH1A, APH1B, APOC1, APOD, APOE, AQP5, ARF5, ARHGAP28, ARHGAP35, ARHGAP5, ARHGDIB, ARID2, ARIH1, ARL2, ARL4A, ARMC12, ARMC3, ARPC5L, ARPP19, ARRDC3, ASAP1, ASB17, ASRGL1, ASS1, ATAD1, ATG3, ATMIN, ATP2A2, ATP5IF1, ATP5ME, ATP5MJ, ATP5MK, ATP6V1A, ATP6V1E2, ATP6V1F, ATXN2L, AURKAIP1, B2M, BACE1, BAG1, BAG5, BAG6, BANF2, BAZ1A, BBIP1, BCAP31, BCL2L14, BEND7, BEX3, BGN, BHLHE40, BOD1, BOD1L1, BOD1L2, BOLL, BPIFA3, BRD2, BRDT, BRI3, BST2, BTBD6, BTF3, BTG1, BTG2, BZW1, C10orf120, C10orf53, C10orf62, C11orf65, C11orf71, C11orf96, C12orf57, C12orf60, C12orf75, C16orf82, C16orf90, C18orf32, C1QTNF4, C1R, C1S, C1orf185, C1orf54, C20orf141, C20orf144, C22orf23, C3orf22, C5orf15, C5orf52, C7, C8orf88, CA2, CABS1, CABYR, CALCOCO2, CALD1, CALM1, CALM3, CAMK1D, CAMK4, CAMSAP2, CAP1, CAPRIN1, CAPZA3, CAPZB, CARHSP1, CAST, CATSPERT, CATSPERZ, CAVIN1, CBLN1, CBX5, CBY2, CCDC110, CCDC126, CCDC136, CCDC169, CCDC171, CCDC179, CCDC181, CCDC185, CCDC188, CCDC34, CCDC42, CCDC54, CCDC57, CCDC62, CCDC7, CCDC70, CCDC82, CCDC83, CCDC88A, CCDC89, CCDC90B, CCDC91, CCER1, CCIN, CCL2, CCN2, CCN5, CCNA1, CCNB2, CCND1, CCND2, CCNL1, CCNY, CCSER2, CCT2, CCT6B, CD63, CD74, CD81, CD82, CD93, CD99, CDC34, CDC42EP3, CDC42EP4, CDHR2, CDKN1A, CDKN1C, CDKN3, CDV3, CEBPB, CEBPD, CELF2, CENPU, CEP112, CEP170, CEP295NL, CEP350, CEP41, CEP43, CEP70, CEP85L, CETN1, CFAP184, CFAP206, CFAP210, CFAP276, CFAP300, CFAP36, CFAP53, CFAP68, CFAP90, CFAP91, CFAP97D1, CFD, CFH, CHCT1, CHD5, CHKA, CHPT1, CIBAR1, CILP, CIMAP3, CIMIP1, CIMIP2A, CIMIP4, CIMIP6, CIRBP, CITED2, CKB, CLDN11, CLEC3B, CLGN, CLIC1, CLIP1, CLMN, CLPB, CLXN, CMIP, CMTM2, CNBP, CNN1, CNN3, CNTN1, CNTRL, COA8, COIL, COL14A1, COL1A2, COL6A1, COL6A2, COLEC11, COMMD6, COPRS, COX5A, COX7A2, COX7B2, COX7C, COX8A, COX8C, COXFA4L3, CPE, CPXM2, CRABP2, CRAT, CREB1, CREB3L1, CREM, CRISP2, CRISPLD2, CSDE1, CSNK1D, CSNK1G2, CSNK2A2, CSRNP1, CST3, CT83, CTDSPL, CTNNB1, CTSC, CTSH, CTSL, CUL1, CUL2, CUL3, CUL9, CWC15, CXCL13, CXCL16, CXCL8, CXXC5, CXorf65, CYB5A, CYB5R2, CYCS, CYGB, CYLC1, CYLC2, CYP1B1, DAB2, DBF4, DCAF5, DCAF6, DCN, DCUN1D1, DCXR, DDA1, DDAH2, DDI1, DDX18, DDX20, DDX25, DDX39A, DDX4, DDX5, DEMA1, DES, DESI1, DESI2, DEUP1, DGCR6L, DHCR24, DHCR7, DHX57, DKK3, DKKL1, DLK1, DMD, DNAAF3, DNAJA4, DNAJB8, DNAJC15, DNAJC18, DNAJC21, DNAJC4, DNAJC5B, DNAL1, DNALI1, DNASE1L3, DPCD, DPM3, DPT, DPYSL3, DRG1, DRICH1, DST, DSTN, DUSP1, DUSP15, DUSP2, DUSP6, DXO, DYDC1, DYNC1LI2, DYNC2I1, DYNLL1, DYNLL2, DYNLRB2, DYRK4, DZIP1, ECM1, ECRG4, EEF1G, EFCAB11, EFCAB6, EFHD2, EFNB1, EGFLAM, EGR1, EHBP1, EHD1, EIF1, EIF3A, EIF3L, EIF4A1, EIF4A3, EIF4E, EIF4G3, EIF5A2, ELP5, EMP3, ENAH, ENTPD2, EPHA6, EPHX1, EQTN, ERICH2, ERICH3, ERLN, ESS2, ETNK2, F10, F8, FAM120B, FAM177A1, FAM187B, FAM209A, FAM209B, FAM220A, FAM229A, FAM229B, FAM76B, FAM81B, FAM8A1, FANCD2OS, FANK1, FAU, FBLIM1, FBLN2, FBRS, FBXO2, FBXO24, FBXO25, FBXO39, FBXW5, FCGRT, FDFT1, FDPS, FEM1B, FERMT2, FHAD1, FHL1, FHL2, FHL5, FILIP1L, FKBP7, FLNA, FLT1, FNDC11, FNDC8, FOS, FOXC1, FSCN3, FSIP2, FSTL3, FTH1, FTL, FTMT, FUCA2, FUZ, FXR1, FXYD1, FXYD6, G0S2, G2E3, GABARAP, GADD45B, GADD45G, GALM, GALNTL5, GAPDHS, GARIN1B, GARIN3, GARIN4, GARIN5A, GAS6, GGA1, GGN, GGNBP2, GHITM, GID4, GIGYF2, GIT1, GJA4, GK2, GKAP1, GLIPR1L1, GLIPR1L2, GLRX2, GLRX5, GLUL, GMPS, GNA11, GNAI2, GNAO1, GNAS, GNB1, GNG11, GNG2, GOLGA4, GOLGB1, GOLM1, GPR135, GPR137, GPX3, GPX4, GRK4, GSG1, GSKIP, GSN, GSPT1, GSTA1, GSTM3, GSTM4, GSTO2, GSTP1, GTF2A2, GTF2B, GTSF1, GTSF1L, GUCY1A2, GYG1, H1-0, H1-7, H2AC1, H2AJ, H2AX, H2AZ2, H4C3, HABP4, HAGH, HCFC1R1, HDAC11, HDGFL1, HDLBP, HEMGN, HES1, HEXA, HEXB, HEYL, HILPDA, HIP1, HK1, HLA-A, HLA-B, HLA-C, HLA-DPB1, HLA-DRA, HLA-E, HLA-F, HMGB2, HMGB4, HMGCS1, HMGN2, HMGN3, HMOX1, HMOX2, HNRNPA0, HNRNPA1, HNRNPDL, HNRNPU, HOOK1, HORMAD1, HSD11B2, HSD17B11, HSD17B3, HSP90AA1, HSPA1B, HSPA1L, HSPA4L, HSPB6, HSPB9, HSPE1, HSPH1, HTRA1, ICA1, ID2, ID3, IDI1, IER2, IER5L, IFI16, IFI27, IFI27L2, IFITM1, IFITM2, IFITM3, IFNGR1, IFT172, IFT22, IFT57, IFTAP, IGF1, IGF2, IGFBP2, IGFBP4, IGFBP5, IGFBP6, IGFBP7, IGSF11, IL32, IL6, ILRUN, IMPDH2, INPP1, INSIG1, INSL3, IPO5, IQCE, IQCF1, IQCF2, IQCF3, IQCF5, IQCF6, IQGAP2, IQUB, IRAG1, IRGC, ISCA1, ISG20L2, ISLR, ISYNA1, ITGA9, ITGB1, ITM2A, ITM2B, ITSN1, IZUMO2, IZUMO4, JPT1, JUNB, JUND, KANK2, KCMF1, KCNMB1, KDM5B, KHDRBS3, KHSRP, KIF1C, KIF2A, KIF2B, KIF2C, KIF5B, KIF5C, KIF9, KLF4, KLF6, KLHL10, KMT2A, KNSTRN, KPNA2, KPNB1, KRABD1, KRT13, KRT17, KRT19, KRTCAP2, KTN1, LAG3, LAMB1, LAMB2, LAPTM4A, LARP1B, LCA5L, LDHC, LDLR, LELP1, LEMD1, LGALS1, LGALS3, LGALS3BP, LIAT1, LKAAEAR1, LMNA, LMOD1, LPIN1, LPP, LRRC27, LRRC71, LRRCC1, LRRD1, LRRFIP2, LRRIQ1, LRRIQ3, LRTM3, LRTOMT, LRWD1, LSM14B, LSM4, LSP1, LTBP1, LTBP2, LTBP4, LUC7L3, LUM, LURAP1, LY6E, LYAR, LYLDT1, LYPD4, LYPLA1, LYZL1, LYZL2, LYZL6, LZIC, MACF1, MAD1L1, MAEL, MAF, MAFF, MAP2K2, MAP4, MAPRE3, MARCKSL1, MAT2A, MATR3, MBD3L1, MDK, MEA1, MEIOC, METAP1, MEX3C, MEX3D, MFAP3L, MFF, MFGE8, MGP, MGST1, MICAL2, MICOS13, MIF, MIMS2, MISFA, MKRN2, MLF1, MLLT10, MMP2, MNS1, MORN2, MORN3, MORN5, MOSPD3, MPC2, MRGBP, MROH7, MRPL36, MRPL47, MRPL51, MRPS15, MRPS25, MS4A14, MS4A5, MS4A6E, MSMO1, MSRB2, MSRB3, MSTO1, MT-ATP6, MT-ATP8, MT-CO2, MT-CO3, MT-CYB, MT-ND2, MT-ND5, MT-ND6, MT1A, MT1E, MT1G, MT1M, MT1X, MT2A, MTCH2, MTPN, MTX1, MYC, MYG1, MYH10, MYH11, MYH9, MYL6, MYL9, MYLK, MYO1D, MYO9A, MYOCD, MYOZ3, MZT2A, MZT2B, NABP1, NACA2, NAMPT, NAP1L4, NBR1, NCKAP5L, NDRG2, NDRG3, NDUFA1, NDUFA8, NDUFAF3, NDUFB1, NEK2, NELFE, NEXN, NFE2L2, NFIX, NFKBIA, NFKBIB, NFKBIZ, NGLY1, NIBAN2, NISCH, NKAPL, NLK, NLRP1, NME5, NOP53, NOVA1, NPC2, NPTN, NPTX2, NQO1, NR2F1, NR2F2, NR4A1, NR4A2, NRDC, NRIP3, NSMF, NSUN4, NT5DC2, NTMT1, NUDT10, NUDT3, NUFIP2, NUP214, NUPR2, OAT, OAZ3, OBSL1, ODC1, ODF1, ODF2, OLAH, OLFML3, OMD, OPTN, OSBPL10, OSCP1, OSER1, OSR2, OST4, OTUB2, OXR1, PABPC1, PABPC3, PAFAH1B1, PALLD, PAOX, PAPOLA, PAQR7, PARD3B, PARD6A, PAWR, PBK, PCCB, PCGF5, PCM1, PCMT1, PCOLCE, PCP2, PCSK1N, PCSK7, PCYT2, PDCL2, PDE1A, PDE5A, PDE6D, PDGFRL, PDHA2, PDIA3, PDLIM2, PDLIM3, PDLIM7, PDXDC1, PDXK, PDZD8, PEG3, PENK, PET100, PFKP, PFN3, PFN4, PGAM2, PGBDF, PGK2, PGP, PGRMC1, PHF7, PHGDH, PHKG2, PHLDA1, PHLDA3, PHOSPHO1, PHYHD1, PI16, PIAS2, PIERCE1, PIH1D2, PIK3R3, PIN4, PINK1, PLAAT1, PLAAT4, PLAAT5, PLAC9, PLAUR, PLCZ1, PLD3, PLEKHA1, PLEKHO1, PLP2, PLPP1, PLPP3, PLTP, PLXDC2, PMEPA1, PMP22, PMS1, PNISR, PNRC1, POLD4, POLR1D, POLR3C, POMP, PP2D1, PPDPF, PPFIA1, PPIB, PPM1A, PPM1G, PPM1J, PPP1R12A, PPP1R12B, PPP1R15A, PPP1R1B, PPP1R36, PPP1R7, PPP2CB, PPP2R3C, PPP3R2, PPP4R1, PRCP, PRDX1, PRH1, PRKAR2A, PRM1, PRM2, PRM3, PRNP, PROCA1, PRPH, PRPS2, PRR30, PRSS21, PRSS37, PRSS54, PRSS58, PSAP, PSD3, PSMA2, PSMB9, PSMC1, PSMD8, PSME1, PSME4, PSMF1, PSMG1, PSORS1C1, PTCH1, PTGIS, PTN, PTP4A1, PTPN11, PTPRS, PTTG1, QSOX1, RAB11FIP4, RAB11FIP5, RAB21, RAB31, RAB3IP, RABIF, RAC1, RACK1, RAD17, RAD23B, RAI14, RALGPS2, RAMP2, RANBP9, RANGAP1, RANGRF, RAP1B, RAP1GDS1, RARRES2, RASSF2, RASSF8, RBBP6, RBBP7, RBIS, RBL2, RBM3, RBMX, RBMXL2, RBP1, RCN3, REEP6, RERE, RETREG1, RETREG2, RGS2, RGS22, RHOB, RHOBTB3, RHOQ, RIOK3, RNASE4, RND1, RND2, RNF114, RNF133, RNF138, RNF139, RNF141, RNF151, RNF187, RNF19A, RNF19B, RNF32, RNF38, ROCK1, ROCK2, ROMO1, ROPN1, ROPN1B, ROPN1L, RPGRIP1, RPL10, RPL10A, RPL10L, RPL11, RPL12, RPL13A, RPL17, RPL18A, RPL19, RPL21, RPL22, RPL22L1, RPL23, RPL23A, RPL26, RPL26L1, RPL27, RPL27A, RPL28, RPL29, RPL30, RPL31, RPL32, RPL34, RPL35, RPL35A, RPL36, RPL36A, RPL37, RPL37A, RPL38, RPL39, RPL39L, RPL4, RPL41, RPL6, RPL7, RPL8, RPL9, RPLP1, RPLP2, RPP38, RPS10, RPS11, RPS12, RPS13, RPS14, RPS15, RPS15A, RPS16, RPS17, RPS18, RPS19, RPS20, RPS21, RPS23, RPS25, RPS26, RPS27, RPS27A, RPS28, RPS29, RPS3, RPS4X, RPS5, RPS8, RPS9, RPSA, RRAD, RSPO3, RTKN2, RUVBL2, S100A13, S100A4, S100A6, SAMD4A, SAT1, SAT2, SAXO1, SAYSD1, SBNO1, SCARA5, SCCPDH, SCP2D1, SCPEP1, SDHD, SEC14L1, SEC62, SECISBP2, SELENBP1, SELENOM, SELENOP, SELENOW, SEMA3C, SEMA4A, SENP1, SERBP1, SERF2, SERP2, SERPINB6, SERPINE2, SERPINF1, SERPING1, SERTAD1, SESN3, SETD9, SETX, SFPQ, SGCB, SGCE, SH3BP5, SH3GL3, SH3GLB1, SH3RF2, SHARPIN, SHCBP1L, SHISA4, SIK3, SIN3B, SIRPD, SKAP2, SLAIN2, SLC25A33, SLC25A37, SLC25A6, SLC38A7, SLC39A13, SLC40A1, SLC51A, SLC66A2, SLIRP, SMARCC1, SMC4, SMC6, SMCP, SMIM47, SMKR1, SMOC1, SMOC2, SMPD3, SNAI2, SNAP29, SNAPC3, SNCG, SNF8, SNRPD2, SNRPE, SNRPF, SOCS3, SOCS7, SOFU1, SON, SORBS1, SOX30, SPA17, SPACA1, SPACA3, SPACA4, SPACA7, SPACA9, SPACDR, SPAG17, SPAG6, SPAG9, SPANXB1, SPANXD, SPARC, SPATA12, SPATA16, SPATA17, SPATA18, SPATA19, SPATA20, SPATA22, SPATA24, SPATA3, SPATA33, SPATA4, SPATA46, SPATA6, SPATA7, SPATA9, SPATS1, SPECC1, SPEM1, SPEM2, SPESP1, SPIN1, SPINK2, SPINT2, SPIRE1, SPMIP3, SPMIP4, SPMIP5, SPMIP6, SPMIP9, SPON2, SPRY1, SPTBN1, SPZ1, SQLE, SQSTM1, SRP14, SRP9, SRPK1, SRPK2, SRPX, SRRT, SRSF5, SSMEM1, SSX2IP, ST6GALNAC2, STAR, STARD10, STARD6, STAT5B, STK11, STK33, STK40, STMN1, STRBP, STT3B, STX2, SUGP2, SUN3, SUN5, SUPT20H, SUPT5H, SURF2, SVIP, SWI5, SYCE3, SYCP1, SYCP2, SYCP3, SYNCRIP, SYNPO, SYNPO2, SYPL1, TACC1, TAF10, TAF9, TAGLN, TAOK1, TBC1D21, TBL2, TBPL1, TCEAL9, TCIM, TCP10L, TCP11, TEKT1, TEKT2, TEKT5, TEKTIP1, TENT5C, TES, TEX15, TEX26, TEX29, TEX30, TEX35, TEX36, TEX38, TEX44, TEX46, TEX55, TFAM, TFDP2, TFPI, TGFBR3, TGOLN2, THAP5, THSD4, THUMPD3, TIFA, TIMD4, TIMP1, TIMP2, TIMP3, TIPE1, TJP1, TKT, TLE4, TLN1, TM4SF1, TMA7, TMCO1, TMCO2, TMCO5A, TMED2, TMEM176A, TMEM176B, TMEM191C, TMEM210, TMEM225B, TMEM247, TMEM256, TMEM258, TMEM270, TMEM31, TMEM53, TMEM59, TMF1, TMIGD3, TMSB10, TMX4, TNFAIP6, TNFRSF1A, TNNC1, TNP1, TNP2, TNS1, TOB1, TOMM20, TOMM7, TP53TG5, TPD52L3, TPGS2, TPM1, TPM2, TPP2, TPPP2, TPST1, TRA2B, TRABD2A, TRAPPC12, TRIM13, TRIM36, TRIM37, TRIM69, TRIP12, TRMT112, TSACC, TSBP1, TSGA10, TSHZ2, TSKS, TSPAN16, TSSK1B, TSSK2, TSSK3, TSSK6, TTC29, TTC3, TTC39A, TTLL2, TTLL7, TUBA1A, TUBA1C, TUBA3C, TUBA3D, TUBA4A, TUBB, TUBB4B, TUBG1, TXN, TXNDC2, TXNL4A, UACA, UAP1, UBE2H, UBE2J1, UBE2N, UBE2R2, UBE2S, UBL3, UBL4B, UBL5, UBQLN3, UBTD2, ULK4, UQCC5, UQCR11, URI1, USP2, USP25, USP44, USP7, UTRN, UXT, VAMP2, VARS1, VCAN, VCF1, VEGFB, VGLL3, VIM, VPS53, VRK3, VWA3B, WAC, WASF1, WASHC3, WDR1, WDR26, WDR53, WFDC3, WIPI2, WNK1, WNT2B, WWTR1, XBP1, YBX1, YBX2, YBX3, YME1L1, YPEL1, YWHAZ, ZBBX, ZBTB38, ZBTB4, ZC2HC1C, ZC3H11D, ZC3H14, ZCRB1, ZDHHC3, ZEB1, ZFAND3, ZFAND4, ZFP36, ZFP36L1, ZFP36L2, ZFP91, ZMYND10, ZNF106, ZNF331, ZNF677, ZNF683, ZNF91, ZNRF4, ZPBP, ZPBP2
